Source: Rummagene, which extracts columns of genes from supplementary tables. Genes are given as human symbols even where the study used another organism, and not in the table's order.

Genes (9): APC, BAP1, CYLD, FH, FLCN, KRT17, NF1, PRKAR1A, PTEN
Column: dermatopathology-12-00034.nxml-Table_1-Syndrome_Associated_Gene_s

Paper: PMC12551105
